Gene lists read by software from the paper's tables and supplementary files (Rummagene). Names were converted to human gene symbols, whatever the organism studied; row order is not kept.

Genes (5): G6PD, LDHA, PDK1, PKM, SLC2A1
Column: BMRI2020-8105735.nxml--Target
Caption: and 3-bromopyruvate (3-BP) in cancer therapy has also been addressed in our previous review (**Table 2**)  Therapeutics targeting the Warburg effect in cancersGLUT1HKPKM2LDHAG6PDMCT1PDK1PKB

Paper: PMC7426758
